Paper: PMC2518524 (part 1 of 2)
Gene lists read by software from the paper's tables and supplementary files (Rummagene). Names were converted to human gene symbols, whatever the organism studied; row order is not kept.

Column: pone.0003088.s009.xls-A_vs_BCDE-Unnamed_1
Caption: including AXIN2, LEF1, WIF1, KREMEN, DKK1, DKK2, DKK4, WNT11 and WNT16 (Figure 3A and **Table S2**)  Gene-signatures for clusters A–E, and clusters AB vs CDE, CD vs ABE, and DE vs ABC.(1.11 MB XLS)  Click here for additional data file
Genes (2264): RAI2 PASK STK24 MARK1 PTX3 ERBB4 PAK5 ADSS1 TJAP1 PSMG4 STT3A BARHL1 PRELID3A GPLD1 PITX2 RCOR3 MPST ECI2 BLTP3A ST6GAL2 NUS1 EFHD1 CHN1 AFF1 GUCA1B GDPD1 ERMARD ANXA2 CAB39 PRR13 SYCP2L ZCCHC8 C2CD2 PLOD1 NAMPT FZD6 GRB10 FAM184A GRPEL2 GALNS VTA1 CDC34 CSNK2B EIF4EBP1 MPC1 ARHGEF1 ANK2 ALCAM TXNL4B DCTD CNGA3 CCDC85A CNRIP1 F10 CCNC ROR2 COLEC12 EXOC2 RASIP1 SSH2 SIPA1L1 RWDD3 DPM3 TBC1D22B LRRC7 ZUP1 NFX1 ZIC5 CPXM1 ZFHX3 DLX4 C6orf89 AKT2 P4HA2 COPS7A IFRD2 LHX8 DPAGT1 CLDN5 ATF6B BRD7 FAM50B PDS5B KCNRG CSTB MAPK14 PSMG1 ERP44 RPS2 NTN4 MRPL37 SLC9B2 CLCF1 USP33 NADSYN1 VLDLR ZNF529 TATDN3 SELENOS RIMKLB GMDS MINPP1 ZSCAN16 C6orf47 STIM2 GLT8D2 SLC2A13 ANKRD16 FIS1 NUCB2 SPRYD4 BAMBI CSTPP1 SLC25A12 POLH DMD B3GNT2 UBXN4 ZNF135 SLC60A2 ASF1A CSNK1G2 ZNF512 LOXL1 RADX RBM33 SPTB TUBB2A ARAP3 ZNF75D ALX1 FJX1 SKIC2 TNFRSF1A GRM5 ZNF292 NLK DZIP3 DNM3 CELF6 PHF20 FAHD2A CLU RAPGEFL1 RPP21 TKT ZNF804A EPHB6 BDH2 NTRK1 STN1 RPL24 PCYT1B FZD10 LRP6 SYDE2 BLVRA GORASP2 EDEM2 ARID5B ANKRD12 ZFAND3 TMEM242 MRPS12 RAB8A OPN3 HSPB1 JAG2 TPBG FKBP14 BPHL CASD1 MUSTN1 AP5Z1 BMP4 KCMF1 DZIP1 CSRNP2 TIMM17A PUS3 SRPRB IFT80 RFT1 EIF2AK1 AMPD2 PARP16 HSD17B6 ANO4 CHST8 NRCAM ICMT AMN1 GPX1 KLHL29 ISLR2 TMED10 FKBP1A SLC35H1 ZNF318 TSPAN2 RCBTB2 SCO1 MKNK2 ZC3HAV1 GLIPR1 PAWR DNAJC12 NDFIP2 TLE5 RGL1 KIF26A SENP6 SMAD3 CHRNA3 EMILIN2 TAL1 EFHB ZNF503 LRP2 RGL2 TBCD TSEN34 SLC44A1 FBN3 POLR2G ZBTB24 H1-0 ARL4C SLC25A22 CRABP2 KLHDC8B NOL10 GPBP1L1 DPP6 NAGLU ECD BORCS7 EPB41L2 COL16A1 VPS50 SNX21 ABT1 ZNF420 ECHDC1 ANGPT1 GSTA4 BHLHE40 CAMTA1 DLGAP1 ASF1B CDH15 TEFM DERL1 NEDD1 CDC26 SURF4 KIAA0319 FAIM2 DGAT2 XPO5 PCOLCE FAM149A TRIM58 CNTNAP5 SLC1A3 TARBP1 RNF175 UFC1 ACAT2 RPS15 SIGMAR1 WASL PRMT3 PYCR1 CYRIA GLUD1 DUSP22 TTR TNRC6A KCTD13 BRD10 DDIT4L ARL4A GPR83 CKLF RAB22A CEP162 C5orf15 CORO1B MTRF1L CSTF3 IPCEF1 TMED1 ZFP82 PRICKLE1 LRRC2 ARHGAP15 S100A6 FLRT2 PPP2R5C RAB12 TBC1D12 ING3 UBE2E2 BTN2A1 DPH6 RRAS2 MTMR2 ZNF107 H3-3B FAM120A CITED2 PDE6D DTNBP1 CCDC88A BCAT2 MPPED1 AMY2B IGSF9 NOX4 TMEM134 PSD3 C8orf76 CCDC88C DSE ERN1 GALNT3 LDLRAD4 TANGO6 BET1L GAREM2 RELN STC2 GM2A PUS10 ZFPM2 HSP90B1 BMP7 KIF3A MARVELD1 PCMTD2 AKR1A1 EMC3 PCDH8 DCAF13 TRIP6 ZNF253 NVL TMEM175 AGO2 IFNAR1 PRKAG2 SMIM43 ADAMTSL3 TCEAL2 TEAD2 ERAP1 EMC7 BMP2 SNX14 TMEM181 SP5 MYDGF GRIK1 REPS1 FAM8A1 CDK19 CDC42EP3 IL20RB ZBTB46 CCNJL ARMH4 SLC6A3 CERS2 SELENOK SLC22A23 NOL7 PSMD10 ASIC3 PAXIP1 SLC6A15 EBF1 GABARAPL1 FABP7 SLC3A2 DNAJB9 CACNB4 TRIM39 ARFGAP2 ULK2 TOM1L1 CLN3 SGSM2 HMGCL TIMM23 DNMBP ALK B3GALT4 HEXA ST8SIA2 RPL15 STC1 TEX15 SEC13 MAGEF1 GPR137C CLEC2L SNRPC DCBLD1 EMX2 HOXD10 PIGP HOXD4 ATG101 ALDH5A1 TSHZ2 SPRYD7 CDC5L PAK1IP1 RFX5 LHX1 KDELR1 CACNG3 DNPEP ADAM19 ZNF493 CASP8AP2 SPIRE1 ZFR2 GMPS PUM2 MANF LINGO1 TESK2 SH3BGRL3 ARF1 CCNT2 COLGALT2 VCAM1 FLOT1 UBTD2 CHD1L SRP14 COL9A1 SYNDIG1 SSR3 ATP8A1 CTTNBP2 RNF8 RSBN1 FNBP1L MDN1 TM2D2 RND1 CYB561 CKAP4 CFAP418 CD59 ZNF92 RTTN PHF10 GALNT14 KMT2C TMOD1 TNNI3K SF3B5 ARF4 TRIM24 RPL39 TET3 PLEKHA7 SLIT1 FAM204A GOLGB1 TAF11 ELFN2 GNG11 ADGRG1 CYTH3 EFNA4 ADAM12 UQCR11 TXNDC12 B3GAT3 GOPC TIMM50 CCDC8 NHS TFAP2A KRABD4 ANKRD28 IDE VPS37A WDR47 GDE1 DLX6 ME3 ADSL QRICH2 PNPLA4 LYRM4 ABCC5 TSPAN17 LRP4 MCUB SELENOF LMX1A CNKSR2 LAMA1 MCUR1 AMT COL27A1 ST7L EXOSC4 ELAVL4 MID1 RPL28 TMEM208 NAXE ZSCAN31 PPP1R18 BAG6 PAQR9 BCAP31 ZNF582 HEATR5B ZKSCAN4 SLITRK1 PHIP ARFIP2 SVIL RAP1GDS1 PPM1E URGCP ETFB DMAC1 GRK3 TMEM14B NODAL INSM2 P3H1 ZNF257 TPPP3 ZNF322 HDLBP DENND2C TDP2 LINGO2 PCCA ABCA9 CMTR1 TRMT112 NOL4 MYOZ3 PLCB4 ENOX2 LGR5 TGFBI SEC31B C1GALT1C1 LRRC27 PGBD1 SYNJ2 PCMT1 SEC61G DOCK1 UCK2 LDHB COL11A2 ECHDC3 CNIH4 TGFB1I1 DYNLT1 B4GALNT1 BOLA1 CEP170 MIDEAS ASB8 PTPRN CROT BRPF3 RASGEF1C COL2A1 PIWIL4 NUTF2 PCK2 TRHDE KCNIP1 HPCAL4 S100A13 IQCK RAPH1 CRTC1 NRIP2 LIMD1 CPLX3 POLR1H CDC25B ARHGEF4 ZBTB16 APOL4 SPIN3 AGPAT4 CHD5 RNASE4 ITPRIP SLC12A7 FREM3 QTGAL GGH ARHGAP5 KIAA0586 MECR E2F8 GORAB MRPL22 TXNDC15 RPL27 CDC42EP5 TSPAN3 GABRD MYL6B SLC16A7 ZNF793 FBXO16 GALNT7 HSF2 C2CD5 AKR7A3 AKNA SH3RF3 PYGL TMOD3 TMEM123 ANGPTL2 KPNA5 TMBIM1 EXOC1 MARCKS ST3GAL6 VKORC1 ANKDD1A WDR12 PFDN6 LRIG3 PFN2 SLC33A1 L1CAM TMEM141 PATJ EMP2 MYCBP2 FBN1 ZZZ3 TBPL1 SLC30A5 VSTM2A NEXMIF MARCHF11 RNF146 INTS15 SCHIP1 EFNB1 STT3B PRCD RPS19BP1 VPS72 CDKL2 MFAP4 PDLIM3 RHOU FKBP2 H3C10 PDSS2 GALNT12 NUP43 MAGI3 IFT54 XKR6 EIF2B3 TSPAN9 TAFA2 HTR2C TMEM45A PRPH2 ZNF875 RNGTT ELAVL2 FUT4 TBC1D8 SMU1 SCLY FAM120AOS CDH1 SH2B2 CELF1 ACTC1 FBXO11 FOXD1 SPHK1 WASF1 NUP153 PPCDC TMEM258 CHMP2B NBL1 ALDH8A1 CUBN MTMR11 CACNA1C PTP4A1 TRIM47 POLN NOP16 ZNF415 MN1 GRIP2 BMP2K LASP1 ITPA GINM1 SLC4A2 MAP2 TM9SF1 RAB10 THOC5 GNPDA1 FRMD5 FOXO3 PNKD TMEM176B PHEX FAM110C HYOU1 RXRB ACTL6A BEST1 LZTFL1 SAMD3 RHOXF1 RSAD1 MYB HOXD13 EN1 KCTD14 PTPN5 PRAF2 RALGAPA2 PPIB CMTM6 RIC1 LGR4 ZNF154 GAP43 MICU1 PTPRK CACNA1A FRS3 GABRG2 SRPK1 DLG1 SUMO4 MICU3 MYH9 FGF2 HDAC2 PPP1R11 SEMA6A SNAP91 CDKL1 WDR45 S100A16 CALHM2 TRH SFRP1 RNF180 TRIM32 ZNF677 FAM20C FAH SYT1 HPS1 HBS1L NOVA2 INPP5F CALR ADAT3 TUBB2B DPP10 ZNF708 ASXL3 DTNA FKBP5 GOLGA7B AFF2 FOXG1 MRPS18B SP4 TSR2 RNF5 MGAT4C ADGRL3 SV2C LBH ZNRF2 TBX2 BTD KCTD5 APP ZNF789 RPL14 UAP1L1 BLCAP GPRC5B ABRACL RPS19 GNL3 BNC1 VN1R1 DYNLT2 PI4K2A COL13A1 ZDHHC7 RUNDC3B GGT5 RPN2 NPTN PSMD7 CUX2 SNN LMO2 BEGAIN NET1 MALT1 TICAM1 BICRAL FRMD4B UBE3D RTN4IP1 EHMT2 SLC35D3 ZNHIT3 ZNF76 ASRGL1 DLK1 NENF ZNF273 ASPN RTKN CPOX KCTD20 FAM217B ERC2 LXN TMEM192 DDX25 ZNF248 MYRIP ITIH2 ADORA3 ARL6IP4 TBC1D8B ATG5 FRMD6 SEMA3B MYO5B ADCY2 IL27RA CACNA2D2 MTHFD2L C9orf72 XYLT2 ZMPSTE24 SERAC1 PINX1 CLDN19 MESD ADGRV1 CFH TCTN3 CDKN1C LCOR ZNF99 COL4A5 IRAG2 MAP3K20 APBB2 LMF2 PALD1 C4orf33 DBI ZNF398 SMARCD2 KBTBD12 CA11 RABAC1 SOCS6 NIPA1 HDDC2 ZNF117 SOHLH2 UNC45A CYB5R4 LPIN1 LDLRAD3 NR3C2 C1S H2BC21 CRELD2 IBTK ZIC3 SLC7A6 PLCL1 TCF4 PDIA3 MRS2 PSME2 TMCO1 TIFA SHC1 MIER1 RIMS1 HOXD3 SV2A EYA1 PMPCB GHR ZDHHC17 KAT6B TMEM51 SERPINH1 MIPOL1 MAPKAPK3 HM13 FRMPD4 NCOA4 LRRC75A TMEM87A EZH2 CMTM5 INTS6L CLNS1A LOXL3 KLHL24 SLC17A7 LDOC1 EAF2 RANBP9 NPM1 VAMP5 MGP FBXO15 SYTL4 CEP85L OGDHL LMBRD1 JAKMIP2 ELP6 MYO7A GRM4 LHX4 TUBB6 SWI5 SOCS2 COL21A1 MOB3B SELENBP1 DUSP12 BIRC6 CMPK1 ZBTB5 PFN1 NCOA7 KCNN3 RGS19 TLCD4 SMS SNRNP48 CCDC25 PLEKHO2 GSTZ1 CHST3 ZNF641 RHBDF2 SRD5A3 SAYSD1 BRK1 LRRK2 NDUFA11 ZNF680 COPB2 AVL9 RGN CAPZA1 C19orf53 SMPDL3A CADPS2 PHLDA1 ASB13 PAICS OSBPL3 DLX5 ZFYVE28 GALNT15 AIMP1 AK4 CCND3 IL11RA ENO3 ATAT1 SYT6 ADAMTSL1 SIX6 AP1S2 PIGV THAP6 DENND2B CYB5A RANBP17 TAGLN2 PLA2G6 NPY1R NQO1 AMPH IRF3 COTL1 GPATCH4 NMRAL1 LRRN3 PAK1 CDH10 SND1 DNAJC10 B3GAT1 DYNC2I1 TMEFF1 GANAB ARMCX2 IRAK1 GLS2 ACY1 HIBADH TLK2 TCF20 PAPSS1 FNBP1 PAX3 ZFYVE1 ISL1 GMPPA COPS8 ZNF233 DCPS MAB21L1 STUM ZNF326 ZFHX4 ARHGEF26 DACH2 ANAPC13 SLC16A4 NUCB1 GOLM2 DNAH7 MAP3K12 KRTCAP2 STOM OARD1 TES PHLDB2 PIGU VRK2 DNAH2 SGK3 TMEM169 PTGR1 RPS11 RPL31 CRYZ RPS25 TMEM109 SLITRK6 EPS8 PLCE1 MRC2 CLTCL1 TIMMDC1 PPIL6 VIM TPRA1 HMGA1 PABPC5 PABPC1 POLDIP3 NDRG3 SEC61A1 EPHA7 PCGF3 JPT1 PSMA1 HUNK PGS1 HELZ ACSL6 ZNF583 GADD45GIP1 CNTN1 LAMB1 ST6GAL1 GTF2H5 DDOST PNISR RFLNA WNK3 VPS37C ZCCHC14 MAGI2 PCDHB7 PDE1C TPM4 PHF1 HDDC3 TMED2 PAQR3 EIF4G1 S100A4 MDGA1 KIDINS220 COBL CCDC85B BEND5 SMIM3 PLSCR3 FOXS1 RPGR CCDC62 PLCL2 MAP3K7 ANO10 ZNF644 TMEM158 PNMA3 PRDX6 WNT5B FGFR1 CES3 BCO2 KCNA6 EOMES SBK1 RBMX2 SLC25A24 AK5 RASGRP1 IFNLR1 MAP3K6 SKP2 HAS3 TTC8 CRLS1 PRRC2A GOLPH3L DGKI SOWAHA KCNB2 DAGLB HDHD2 SIL1 PPM1K GPR137B PITPNM2 ZIC2 MCF2 RSPH14 ZNF763 INA SNRK LSM2 ADAMTS7 USP32 CAMK1D PIEZO2 ZSCAN26 SHPRH PRMT6 ABHD8 FAT3 ANTXR1 POLE4 MTX2 TBC1D32 GADD45A EMID1 YTHDF2 CRADD ANG MMUT GLB1 DDX31 TPI1 CCDC181 ESYT1 NDUFA5 CCDC28A ZHX2 APLN SLC10A4 TRMT11 CILK1 BEND4 CTNNA1 FAM120B METTL1 ALG2 EVL MYO1B ATN1 MTHFD2 EFS AVEN PACC1 DIPK1A NCLN CREB3L2 KREMEN1 JPH1 CCHCR1 STARD7 CEP57L1 NIPSNAP3A MSRB1 SYT14 COQ8A CPT1C EMC9 AARSD1 SNAPIN PLS3 MEGF9 DACT1 MSN LRRC3B CELF2 TSEN15 MRPL52 XXYLT1 TMTC2 TGFA BOC EMILIN3 BYSL MRPL49 NUDT4 SLC16A1 WIF1 RABEP2 TLK1 TRMT5 TMEM100 LYRM2 RAB3IP ACKR3 TSPYL4 SMIM11 ZNF223 H2AC6 EZR STOML2 SNRNP35 ZNF497 PRRX1 TRA IFT20 ATXN1 DCPH1 IFI27L1 DNM1L MOB1A PDE11A CLEC11A KDM1B PDLIM4 NECAB3 COMMD4 TSPAN14 MTO1 GUK1 BGN CPEB2 TAMALIN MTRES1 HACL2 FBXO9 HEBP1 LRRN1 SMIM29 PPIL4 ZCWPW1 PKP2 OCA2 SYCP2 ZNF610 PMAIP1 C6orf163 TBCC FNDC3B MET ASIC2 TANC1 THSD7B ZYG11B GPN2 PTPMT1 HSD17B14 CANX MEF2A BLOC1S5 PDE6H ALG3 MTCH1 MED13 SLC37A1 TBP TTLL9 TBC1D2B ZSCAN21 BOD1L1 PPP6C PYCR2 SAP30L LEF1 LRP12 ZNF211 CD200 REV3L DSCAM LIN28B BET1 GALNT18 SPCS3 RD3 WDR1 RASGRP2 CCNG2 GPR88 TCP11L1 PSMB1 RPL5 QRSL1 ADGRD1 ARL17B BCLAF1 SNRPD3 S100A2 SNTG2 SNX8 PSAT1 ZNF184 TRIM26 LEMD2 TMEM138 CDK5R1 SEC31A AKR7A2 SLC25A43 FBXO28 MPP1 ARL6 CXCL12 NKAPL ANXA6 IFNGR1 SEPTIN7 SSH1 SEC23A HOMER2 TRAM2 RPA1 NARF GLTP TOX DDR2 MACF1 ANKMY2 SCARA3 PRDM13 DCTN3 STK3 RPS14 RNF145 SLC35A1 MPV17 AHCY KDM7A PKN3 FGFR2 UBR4 LRRC8D CNPY4 ITPR3 CYP4X1 YIF1A SPSB3 KLC4 TMEM229B PPP1R16B MGAT2 RUNX3 TMEM151B OSBPL10 BPTF RPL11 LMAN2 NOS2 FABP6 GSTA1 TMEM161B MARCHF3 SMIM19 MIS18A ZNF418 ARHGEF12 TPD52L2 PLEKHG4 MYO10 MAP3K2 PCSK1 GPC6 PRSS12 ALS2 MAPK8 NEFH TAX1BP1 PRCP ARHGAP21 FBXO4 YEATS2 SEMA4G NID2 ZNF436 ZC3HAV1L CSMD1 C12orf57 SERINC1 TMED9 YIF1B OSTC MRPL34 RARS2 FBXL20 C6orf62 EPHA4 LAMP5 RPS6KB1 SYK RCN1 PLCB1 SRPRA CDKN1B CYTL1 SGCD NEDD4L CUTA CAMSAP3 ACCS GSS KLHL2 ACSL3 TECTA SPCS2 MAPK9 RPL13A CALD1 BEND7 PTHLH MFF CD320 NCAM2 NXPH1 NAALAD2 FAM234A HEATR6 CADM1 PPP1R17 JARID2 ZNF547 CD24 MLST8 GNAI2 SNPH TGIF1 POGLUT3 PHF21B CSPG4 CENPP MYT1L SH3D19 MAMDC2 PMP22 INTS2 PRXL2A RPS7 SYCP1 GTF3C6 ECHS1 ZNF548 UBAC2 PRDX3 FBXO30 STK38 NDE1 ABCC10 ZNF365 NTPCR ENC1 AHI1 TFAP2E C1QTNF4 ACTN2 HSD17B4 CCNDBP1 TP53I13 TSNAXIP1 MED23 DPYSL5 EBF2 GSTO1 PC SLC44A5 OVGP1 ITGA9 COQ3 RPLP1 PLPP6 CCT7 RGS7BP ABRAXAS1 TRAM1 CEP63 DNAJB11 FIGN CYP46A1 ABCA1 SGK1 SLC10A3 CALU NUDT3 DNAH14 ZNF43 SLC26A7 GPR161 PRP4K ZDHHC16 MLX GALNT11 KLHL20 SUSD1 CMTM4 CEP112 CHID1 PDIA4 PPP2R2C AOPEP ZNF540 FAM135A CA10 FBXL7 HIPK2 RNF43 LANCL2 AQP11 OMD CYB5D2 HECW2 SLC16A2 PRDX4 PCCB PLXDC2 PKP4 CMTM3 USP53 ACOX2 KHDC1 AQP3 PDZD8 FYCO1 HOXC5 STH PNRC1 CDC40 SLC18B1 LTA4H ERGIC3 AKAP6 NDST3 LDLRAP1 SORCS3 CDYL SEMA3A TNFRSF19 TMEM163 TENM2 RPS17 SHOX2 PRUNE2 CD9 TNC THBS3 COL5A1 NBEA PRMT8 TMEM132C POLR2J2 GAD1 OLFM2 RCN2 MCCC2 PSMD5 SMAP1 TIMM10B STAMBPL1 GOLGA4 P4HA1 RIOK1 PPFIBP2 APMAP NSF ROBO1 GMNN B3GAT2 TMEM222 NUDT22 CDK2AP2 NT5C3B MDC1 PSEN1 KLF12 PRPSAP1 SPMIP4 RIPPLY2 MED13L PRPS1 FOXQ1 ROBO2 P3H4 PLTP AHNAK VPS52 ZMAT4 PCDH7 IMMP2L POLR1C WLS RPL37 TST TMEM182 PLIN3 KIAA1586 SORBS2 TSPO PREP SIX5 TAB2 SYNE1 EFEMP2 LRRC55 SPRED1 KL TOMM34 CLIC1 CD58 ARHGAP24 TGIF2 LTBP2 SERF2 MRPL40 RHOA GNS PAK3 CBX1 EEF1A1 AFDN PRAME DERA ZBTB1 ERFE ZNF407 RAB34 PSME1 CCDC50 PDIA6 DAXX KATNA1 DYRK1A FZD2 ADGRG6 PARP1 SEMA4F PSAP B4GALT4 DCX ILRUN TRERF1 EXOC6 EIF2AK4 DSG2 SLC1A4 CDH3 KHDRBS2 DAP TLL1 HDAC9 BTN3A1 SCAF8 KBTBD8 TLCD3A ACADL PIWIL2 BIN3 APEX2 RBM17 HDAC1 LCLAT1 NCOA1 GLDC FAABTP CDC14A SRPX HK2 CHRAC1 NELFE DNAJC14 ABCF1 TBL1X PRPH NABP2 AK9 HIVEP1 DOCK4 MAN1C1 KLHL17 XKR4 FNDC3A COX7A2 LBR TLE6 RABGEF1 MOB1B KCNK3 BRMS1L POU2F1 HMG20B C1orf122 ATP8A2 DCBLD2 ZNF85 PRKCB AMIGO2 RPS24 STX6 RING1 FARS2 HMGN3 NRN1 QPRT P2RY14 ELF2 TUBE1 ANK3 KLKB1 ZNF559 GSN KIF13A RPL35 DHX16 MAGEL2 RAB13 LAMA5 SIPA1L2 RFX3 ZSCAN9 KIAA0408 PGM5 TSLIG1 WDR37 DESI2 RUVBL1 B4GALT6 ZNF451 CALN1 EDIL3 GOLIM4 RPL23A ZNF215 STX3 WHR1 ELOVL5 ZNF671 TMED3 PPIP5K1 APPBP2 CES1 STX1B MYC PPIE E2F7 PTBP3 EMC10 DEK NLGN1 PLXNA1 FIBP NKD1 ZNF285 RSPH3 WDR27 CDHR1 MB21D2 TRIM5 LRRC34 TTC21B RPL37A PRICKLE4 PTGER2 JAM2 COLQ TMEM230 MTDH PLXDC1 WTAP PLEKHH1 ATRAID KIAA0513 CCDC3 VDAC1 GCLC MPP3 TCF3 GBE1 PLAAT5 FLRT1 TEX264 KLF8 MAF MAST1 TCP10L LACTB2 NXPH3 RASGRF2 BRD2 PCGF5 ZNF830 STX12 XBP1 SPRY2 MMP2 NHSL3 EMC8 TMEM9 ZNF470 C7orf33 IFT27 PRKX LCA5 PEX2 CNOT6 NUDT13 PVR SMIM8 RUNX2 PHF3 TCF7L1 GPHN OCIAD1 BCCIP AP3M1 AKIRIN2 ZBTB18 RAB11FIP2 PDE7B AARS2 PLCB3 LMBR1L SNX3 CNNM2 ZSCAN23 ERCC1 S100A11 KLHDC3 AMPD3 TMEM260 NKD2 ATP2C1 GLO1 RPRML CLDN11 TULP4 UBR2 TAS2R5 ZNF304 SMARCA1 PSD2 APBA1 GXYLT2 EZH1 DPY19L2 PEX3 SHTN1 MRPL15 SPPL2B ARPC5 MED28 MAN1A2 BNC2 SRSF12 OTULIN PCBD1 IGSF1 ARMC9 SMARCC1 LAPTM4B RASSF3 TRAPPC9 KCNH7 HS3ST3B1 ATP2B1 RPL41 RHOQ NR2C2 TMEM64 PPM1D MAPT KCNK2 ORMDL2 IFT57 ZNF506 TXLNA RRBP1 EIF4E2 SLC39A4 DSP CAST ZNF492 ST6GALNAC4 PPP2R2A GLMP GTPBP2 GON4L RPL7L1 HOXD9 ARCN1 DIRAS1 R3HCC1 DKK2 PARD6G FOXL2 TMEM147 MAP3K1 CLIC6 SMARCD3 CNNM4 IL17D PEF1 HOXC4 SLC41A1 RBBP9 CEP43 EDN1 LMCD1 NAGA ZIM2 LRRC38 CRTAP C6orf136 NXN RAD18 STEAP3 GUCY1B1 SPAST EFHC1 HMGCLL1 MAT2B AGO4 ADARB2 CACNA1E ELN CEMIP2 MRPS10 COMMD7 SEPTIN3 SLC1A6 RAB23 PRTFDC1 RGS7 CLYBL RPS6KA5 RALYL ZFHX2 MYBL1 LRRC37A3 RESF1 COL6A3 DXO SEC23B ADHFE1 TMEFF2 SCN1A GATM FZD7 SSR4 CD81 GLCE HECA ACOT9 TRPM3 TBX5 PEX11A ABHD14B L3MBTL3 SLC2A10 KIF1B GRIK3 SNX9 MRPL17 TASOR2 MIMS2 TMEM69 EPHB4 LARS1 EFCAB11 GNL2 UGDH PDIA5 CDH22 FIG4 RPN1 HIGD1A EPHA3 EGFL8 RAVER2 APC KCTD6 GCLM ROR1 CLCC1 AXIN2 MTCP1 ARMCX6 PDE9A RANBP3 FAM161B LGTN ADGRB3 RAB11A PICK1 SH3GL3 PROCR DCDC1 MAGEE2 YIPF3 CDH18 E2F3 TP53I11 CACNA1H KLHL3 MYOT PLGLB2 C6orf120 PDZRN3 ELOA CRIP3 LMAN1 FOXN4 FAM76B INSR PLPP4 MBOAT2 GATD1 NOSTRIN SYNCRIP TMEM131L NSUN7 SPSB1 KIAA1549L ATP6V1G2 SRP19 CEMIP NDP MGMT ZNF569 ULBP2 MICALL2 COL9A3 ZNF281 JPH4 MAPRE3 SPCS1 COPZ1 RAPGEF2 MEGF11 SEC61B GANC LTBP4 USP5 SLC35B2 PLEKHF2 DOP1A PRR3 NMT2 NAP1L2 SERTAD4 GPR12 FADS1 BTC SH3BGRL2 SPECC1 HSPA5 GPATCH11 IRX5 DYRK4 PCDH10 ZNF711 EXT2 LTN1 TMED7 TPH1 HHIP ZNF606 ZC3H12B SLC17A5 FBXO17 SMO ACHE NAV2 SLIT2 MRPL11 TRIB2 PLAGL1 CACHD1 ARHGAP23 DAD1 CCDC86 UBE2F NCALD HMMR SOBP CPNE9 EPG5 APCDD1 SHISA2 SUGCT SETD9 DHRSX REEP4 TLE2 PAPPA2 TOX3 TMEM185B CNOT4 FSTL5 OSTM1 STX7 SACM1L FDX1 CUL1 SLITRK2 MCAM ARL1 RASL11B CPS1 MEST DPF3 POGLUT2 TAF12 NPAS2 C14orf39 DUSP8 RASAL2 STX2 GPAA1 REEP5 CDC50A FREM2 SWT1 ENHO SLC25A38 FANCE NME3 HOXD8 P4HB SLC2A4RG SLC16A9 RSRC1 SPATA2 KBTBD2 HECTD4 KPNA3 COL23A1 PTGIS SLC33A2 SMYD3 TSC22D2 ZNRF3 KCNN1 PPIL1 BSG SFT2D1 KRAS CD63 TKFC RPL29 MAD2L1BP XRN1 STK33 EPDR1 ATOH8 NKAIN1 RIPOR2 ABHD18 EGFR TCP1 UNKL ZDHHC13 VPS45 CDK2AP1 TSPAN11 CCDC93 FOXP2 PRKACB DCAF7 TXNIP LGALSL SLFN11 PARP3 AKAP9 PHF11 RNF112 PELI2 PELI1 DCAF12 TBL2 EPHA2 DERL2 SYN2 TBKBP1 WFS1 PEX1 ZNF177 ZC3H6 KLF9 SPON1 CYGB HSD17B12 GLT8D1 CLCN2 TUSC2 AMD1 AZI2 MRPL18 VGLL4 EML4 LRRC73 SENP3 MFHAS1

Column: pone.0003088.s009.xls-B_vs_ACDE-Unnamed_1
Genes (1612): LMX1A TRAK2 DENND6A AKT1 RBM24 UBL4A PDLIM1 ORMDL3 RALGPS1 CHST8 CLEC2L RPS8 RPL10 B4GALT6 GADD45G DNAJC5 SLC9B2 ARMC7 ERLIN1 IRF8 ACSL3 FAM50A PGM1 ZDHHC13 PSMD12 CA14 RPGRIP1 RAB18 MAP2K5 ABCG4 BTBD3 TP53BP2 ABCC4 DHRS13 TWF2 MON1A CHST12 MED19 MRPL48 IL17D SRGAP3 PTTG1 TTR TSPAN18 RPS21 PLCH1 SRI GLMN PHGDH CIART ATP2B4 PRUNE1 FOXP1 ACY1 ANKRD54 PLXNA4 CCDC40 BICD1 SFXN3 TUBB6 ITGAM ABCD1 ACAP2 HPCA TSPAN9 FTL MFSD11 MYCBP2 SMOC1 BPGM RPS27L ZMYND19 RABGGTA SYNJ2 PI4KB GAB1 FSTL1 SYNRG DOCK11 DAZAP1 CAMK2B DISP3 LCMT2 EIF3G SLC22A23 INO80C MRPL38 COX7C CCNB1IP1 CLEC16A RAB33A TCF12 PEX5L DDX56 ARFGEF1 FGF11 MAL2 VSTM2A PSME3 GNGT1 GRIK1 FLNB RAB14 PSPH CLUL1 ATP1B2 MED10 PTGES2 MTIF3 GJC1 IMPA1 MACO1 FKBP4 JARID2 GSS TMEM132E SUMO2 KIF18A RPL8 UNC5D FNDC3A FHL2 CTSC RSPO3 QKI UQCRB CCNQ ABHD10 MAST2 SPOPL CLTB SLC25A3 WBP2 TGIF2 PRDM4 MED27 NUB1 ARHGEF11 NDUFC2 NID1 DECR1 ARL6IP1 BRINP2 GPR12 MMP16 ALDH1A3 ABL1 CYTH1 CRB1 TSPAN6 LMO4 PHYHIPL MCCC1 CDK5 LYSMD2 CHN2 EIF3K ZNF581 CEP170B TLE4 CYBRD1 SLC13A3 SDSL PRDX2 SAR1B AKNA SNF8 STX8 NAPB NOTCH2 RPL18 STOX2 HGSNAT NDUFAF5 SLC27A4 SOX2 GABRG2 RANGRF ZNF311 F3 JAZF1 HS6ST1 SEMA3E COPS5 SPMIP4 MFN2 RPH3A EDRF1 MAP4 BCHE SDC2 ELAC1 TATDN1 NBEA PDZD4 AXIN2 RPL15 EPS15 FUT8 B4GALT5 RABGEF1 PRCD CEND1 TERF2IP HIBCH STAT3 GRAMD1B GTF2IRD1 DCAF16 BTG2 GDPD5 DHRS3 RPL29 PDLIM3 ZFHX4 CRIP2 NIPAL2 FAM20C CLIC6 ARFGAP3 MCC RBM18 ZDHHC23 EHD1 LHX4 RND3 KIAA0319 RPS14 COPB1 PYGM ADSL MIEF2 PSRC1 TAL2 C1orf54 ATP5PO KCNG1 LRRC59 TIPRL TPCN2 JADE1 YPEL2 MMD2 PTPN11 TMEM38B MTPN ELFN2 EYA2 SLC19A2 LMTK1 ATXN7L3 RTRAF KLF13 RFTN2 LGALS3 TDRD7 CTXN1 TPRN ENO2 MDFIC MCRS1 TOR3A MYADM NCK1 PCBP4 AKIP1 PDGFD RORA UBC MED22 MID1 MYT1 MRPL15 PNMA3 ZNF653 TENM4 GPX7 PRSS12 SLFN13 MITF RPL39 ESD CHGB THAP5 TMEM91 ZDHHC15 CHRM3 SLC35G2 CDCA3 DSP MXRA7 ZNF609 TBC1D9 ABHD8 PRLR NPTX1 TFAP2E TP53 FBL DNAJC19 DIRAS3 ARHGAP15 FOXK2 WASHC4 GFOD1 PXK IGFLR1 SLC38A2 PHLDA1 WBP11 POMT2 CCDC126 PEPD TESK2 STPG1 ASB6 METTL9 CYB561 PISD RGN DRAM2 PERP SMAD7 GNB3 ZFAND4 RNF157 MFAP3L LEMD3 BFSP1 WASF3 MMP15 ADCYAP1R1 CAST CHSY1 DIAPH2 TP53INP2 LEMD1 TTC23 EWSR1 PARP3 TMEM254 CCDC137 MTFR1L MS4A4A TCEAL7 SLC25A24 PPP1R17 PLAUR SEMA6A CPNE6 TEAD2 ADPRM PIAS3 MAOA NUFIP2 KCNA1 NLK TMEM132B TMEM174 GPS1 SFRP1 PLPPR4 SLC2A13 SORBS3 TBC1D8 PTGER2 TAF12 B3GALT6 FBXO2 GAS1 LIN7B RPS6KL1 LRRC61 GAB2 ELP2 STXBP1 ZBTB26 CITED1 NWD2 BCL2L12 EPB41L4A CUBN RWDD3 CACNA2D4 LAP3 GLDC DOLK SORBS1 GPR85 PRKD1 NAV2 PCDHB9 RPS27 PKM ATP6V0A1 MLLT3 ING1 PNRC1 SLC6A6 TMEM160 PCGF2 RAI14 CSNK1D CEP41 NOXA1 DCTN4 SLC1A1 MED8 ERLEC1 KARS1 RPL7 LY96 SNAP23 PDE5A IRF2BPL RYBP STAP2 MRM2 RBMS1 GRIA4 C1orf216 RBIS LAGE3 KIF21A ARHGEF26 COPS8 NEK3 PTCD1 ATP5MC2 POC1B SVBP DMAP1 STMN3 EID2B HBP1 SPTAN1 PRNP IQSEC1 GDI2 NKIRAS2 TMEM243 TST SYNJ1 USH2A DYNC1I1 ZFP36L1 AKAP9 RPS19 RAPGEFL1 RPS7 EIF4E PPP2R2C SDHD DUS1L ITIH2 ABLIM3 RFLNA RRAGD COQ6 ACTN1 RABEPK CARHSP1 GALNT4 WNK2 RNF130 UBR5 JADE2 UBTF SNAP47 PATJ SNX24 SPATA20 TEX2 ATIC RUNDC1 ZNF286A EIF4A3 SRC RPL13A ZBTB6 ECM2 MAD2L2 TSPAN4 TRIM58 VIRMA RAVER2 PPM1A HNRNPA1 POR APLNR FLRT1 ASPN RAB34 NOS1AP ALPK3 PDLIM4 ROGDI PDCD2L ADCY1 PFDN4 PLAAT4 EPHB6 PRPH2 ELFN1 DAAM1 GMCL1 BOK INIP B4GALT7 FAU TRMT6 CD14 BDH2 PDXP CCDC97 STARD10 ABL2 CYLD USP20 CAMK1D ASS1 CDK5R2 ROBO1 PRRC2B RGL1 POLR1D CES3 DDX23 DUSP28 DOCK5 THTPA CYFIP1 GJD3 NDP PICK1 NFATC3 METRN AACS ROM1 OGN CDH23 STK3 NETO2 PABIR1 NAPG CELF4 ACOX1 NMNAT2 RASSF8 SGTA BCL7B NCOR2 RPL4 WWTR1 ZHX3 RCCD1 GRHL1 MACROH2A2 USP30 PTHLH NHLH1 MANBA HYCC1 CABLES1 RPIA MAPK6 SHROOM2 EFNB2 L3MBTL2 SPTBN2 PLXNA2 CPQ VPS45 GLI2 AQP1 SOX4 RAMP3 INHBB ATP9A DDX25 CABP5 ANKRD6 EP400 ZNF398 GRM8 TUBB4B FBXO31 FOXG1 AMIGO1 PIP4P1 CSRP2 PTP4A2 RAB21 SYBU NIPA2 TPM3 ATPAF1 TIGD7 IMPDH2 STXBP4 MSRB2 CNTN6 LETM1 DPM1 TNFSF10 LRPPRC UXT LAMC3 MRPL11 RPS2 SYT11 SLC25A44 CANT1 NEUROD2 PKNOX1 MESP1 MTNAP1 EEF1D HSPB2 THG1L CREBZF SIX6 CAT MAK P2RY14 ARHGEF7 CARMIL1 WDR75 GRB2 BCAS2 KDM4B EIF3E SAMD4A C14orf39 WRN APEX1 PRDX1 ITIH5 CPLX1 SRGAP1 RABGAP1L HIGD2A SYPL1 AP2A2 BECN1 DNAJB2 PODXL2 IGBP1 EBPL APTX MBNL1 TSPAN11 THRB NEK7 SOCS6 PFDN5 LINGO2 LSM12 RBM3 FBXL15 RPS27A SEPTIN9 EIF3F TMEM170A E4F1 WBP2NL CRTAP PCDHGA1 PID1 DOCK1 FDFT1 RNF11 C1QL1 ADGRG1 HAUS7 ARHGEF12 ETFRF1 IFT80 CYP2U1 GALM RPS23 ASMTL AKAP6 TFDP2 RACK1 WSCD1 IFT22 COL27A1 CXCL14 CCDC43 AP1B1 PDK4 LDHA RSL1D1 DSCAML1 ASTN2 UAP1L1 RAB11FIP4 SIRT4 MRPS31 AGTR1 LPAR6 ERF TMEM123 KIRREL1 RPS3 SYNPO2 CTDSP1 HCFC2 IFI44L UBQLN4 NDE1 LPCAT1 PAFAH1B2 TNRC6C THBS4 CRABP2 LRRC38 SETD3 MAPK1 KCNA5 DIRAS2 DOK6 HOOK1 MPP3 SH3BGRL VTN PRIMA1 DAPK2 FNBP4 PPP3CB TUBG1 ACOT13 PGRMC2 EPHA8 PAK3 SYP NLGN1 MTHFD2 SBSPON ITGBL1 TEX9 CGNL1 LRP8 HPCAL1 EXOC7 AIPL1 MEF2B CRX GLS PSMD11 PAQR9 NSA2 PCP4 ANO2 C2CD2L EID2 KCNJ11 TGIF1 NQO2 CLIP1 GNA11 ERGIC3 SPIRE1 ACACB FRMPD1 PEX7 FBXL7 LIX1L NSF RHBDD2 RPS17 CYYR1 COX4I1 ZFR2 TMEM130 MLLT6 PTCH1 ZNF277 TMEM268 SDCCAG8 DNAJC8 RPS16 KDM4D TMEM229B SYT1 DRAXIN MPST RACGAP1 TRAF3 PREX1 TFAP2D MYO1B GMPS MRPL58 RPLP1 PDLIM2 UGCG LACC1 C11orf71 FN3KRP PDAP1 MAN2A1 PPP1R12A ABHD14A PDE6H RNF216 CRIP3 KCTD9 RAB13 DENND1A VRK2 FOCAD PSMD3 RPS12 PABPC1 CDCA7L KBTBD12 CHST1 POU3F2 CYB5R1 TASOR KATNIP KCNQ5 SLC25A6 CRIM1 DDX52 CRY1 PCDH18 PDE8A IGF2BP2 BAG5 TMEM143 TLL1 PPP1R8 ZNF462 LRFN1 LRRC73 KCNJ6 NUP188 VMA12 PGS1 CWC25 RNF10 AEBP2 ST8SIA1 TNFRSF11A C1RL ADCYAP1 ZC3HAV1 SLC35D2 ATP6V1A CASP7 RUNDC3A NR2F2 CEP126 WDFY3 SEZ6 TATDN2 ABCC6 SLC1A7 SMIM11 DNAJB9 FAM219B ZDHHC22 PTDSS1 RPL11 F8A1 NKD2 PTBP2 ASPSCR1 SMO GOLGA1 COQ2 NUDT10 PNMA6A DDX24 PARP4 ZNF516 RPL12 PAM SNCAIP PPP2R5A TCERG1L GLT1D1 CABLES2 MPP4 TUBA1B HTR2C COX20 DHX8 IPO5 RPGRIP1L GLA TIPE1 EFNA3 ACSL6 TMEM59 STRADB PTBP3 HSPA12A PLPPR5 LYPD6 TP53RK SMUG1 PHF6 CADPS F2R DGKQ CCT8 CELF6 KLHL26 RPS9 HEPH RBMS3 ZNF565 ATP6V1E2 C21orf91 TENM1 NEO1 B4GALT3 UBASH3B SMARCD3 CLIC1 BTF3 EOMES ULBP2 DLG3 SLC8A3 BOC HSPB8 CAMK2G RPS11 ZBTB43 PDE4B SLC35F2 COX7A2L ARL4D ANKRD13A GALNT14 APOD PLEKHM1 PCYT1B GTF3C3 ZBTB7A MRFAP1L1 CLMP TPH1 ABCA8 TGFB1I1 FBXO10 AJUBA MGAT2 MANEA CA10 ATR TRERF1 TEAD1 LAMA1 SPTB ATP6V1B2 POLR3GL NAA30 PCNX2 RASSF2 MYO5B CXXC5 FAM13A STOM ADGRL2 KIAA0319L RBM8A RAP2B HTRA1 PRKAR1A COX7B SLC25A36 CHD5 FUT9 TBC1D10A BARD1 ATP1A3 ENDOG LRRC7 CECR2 FGD4 GRM6 ATF4 RHOT1 TRIM22 KLHL25 CREB3L2 ZHX1 TMEM131L ANKRD29 P4HA2 UBE3C TMEM256 MED13 ARRB2 MED30 LDHB MAN2A2 ACAA2 TRAPPC14 NAA35 RHEB GOLIM4 CCT4 FAP COPS6 PIP4K2C ABRAXAS1 SLC22A5 PFKL COL4A5 MAPK10 PITHD1 TNFRSF21 TRAF3IP2 GNB4 SNX7 PDGFRA SELENOP YAP1 ACBD3 BRI3BP ZNF331 GAMT FILIP1L NCDN FAM222A JHY URGCP MYH10 NRCAM RPL35A TMEM62 CXXC4 RREB1 EMP3 MAN1A1 ALKBH2 EIF3D ALAD SETX PABPC3 SLC25A17 CCNG1 ST3GAL1 UBA52 EHHADH TCF7L2 PHF12 TMEM184B JAM2 KLF1 HSD11B2 DPF3 PMS2 IPO13 GCNT2 CERS4 CNOT7 RBPJ COIL SLC6A8 VEGFB HAGH LOC389831 PIGW CA4 SAFB2 GRIN2A PSMC2 CPT1A PAPPA2 PCGF5 FLNA ZC3H12C KANK2 HERC3 VCAM1 RPL24 DDIT4L CXCR4 REV3L HAUS4 HSD17B11 CRYBA2 PSMA1 TRIM8 TCF4 C12orf60 GPR88 MRPS7 EXOC5 PTX3 KANK1 GPR153 DIXDC1 SAMD3 BBX EIF3M ZNF746 DDX5 HMG20B ITGA7 TUBA1C MRAP2 FEV POLDIP2 GRIK2 TDP2 SPAG6 SUCLG2 DENND2B PLEKHA6 RPS15 SH3PXD2A UTP14A ATG10 EIF4A1 ROCK1 PLXND1 PARP6 DSC2 ODF2 CDK17 TIGD2 SERGEF CAMSAP3 NDUFA5 PPP1R9A DAB2 SAMD5 FAM241B PIEZO1 GSG1 LGALSL FRMD3 EIF3L UCK1 SCG5 ATP6V0C RCBTB2 GRK4 SLC12A7 ROBO2 SMIM14 CBFA2T2 GOLGA7B NMD3 BTBD8 ANO6 CIAO2A ESRRG ANAPC4 CBX1 SNX11 TBC1D2B RPL10A NUDCD3 MFN1 GABARAP EGLN1 AP5M1 EIF2A FBXO28 HDHD3 ARHGEF18 RPS6KA3 SNX30 FNTA TMEM201 NR2F1 ABCC8 TSPAN3 MCUB DLC1 DNAAF5 ORC4 NTAN1 MEIS1 PDE6D RAD51D MYO10 P3H3 KAT7 TDG NDUFB8 GARNL3 TLK2 SPOP AASS PBX3 LSM10 SLC8B1 ADGRB2 IQCE SLC9A6 PIP4P2 PDC PLCL1 CXADR PIP4K2B CLCN4 RPLP2 MIEN1 C12orf57 WDR20 LAMC1 BCL2 TMEM14C FAAP100 RECQL5 EMILIN3 SOWAHC BCAP31 LAMB2 PIPOX RPS6 LRP2BP PLXNA1 H3-3B NAP1L1 RNF25 ZNF491 PHB2 GNG5 ZBTB40 CYGB C9orf78 IRX3 EIF3H WDR81 NECAP1 TRPS1 FBXL4 PTPRO GRM7 TTC9 TNIK XK TAMALIN VPS26B SMOC2 RPS13 BCAR1 CIPC TASOR2 PRPF4 CCDC24 QSOX2 E2F5 RTL8C NCS1 SCHIP1 PTPRR TANC2 GLE1 RNF169 LIMS1 DNAJC24 THRA ALDH1A1 CACNA1C GALE TRPM3 WFDC1 OSBP2 TESK1 ANKRD35 TSPAN12 FASTK IPCEF1 ZNF280C PTPRK VPS37A CXCL12 SLC41A1 SGK1 SRXN1 NLGN4X RFNG ABCA3 PCTP SLC2A8 NFATC4 CTDSPL SYCP2 NKIRAS1 SUSD6 NIPSNAP3B PPP2R2B NBL1 PSD EIF2S3 TPM2 UGT8 CNTNAP2 CCAR2 PPFIA3 DDX31 COMMD6 EPHB4 DCLK3 AP5Z1 WNT5A IFI16 SATB2 C7orf33 SRP68 ELF1 TAFA4 STRIP2 INTS10 GLO1 STYXL1 EOGT SMAD2 CMTM3 RHOBTB3 MAFF TMEM258 SUZ12 BRICD5 H2AJ UBE2Z MRPS21 RHPN2 RALGPS2 STAG3 FEZF2 PPL SLC39A3 CHMP6 BRD3 VAX2 PDXK BMF SEC23B CALD1 CD2AP KCTD2 XPO4 AP3B1 VCF1 C3orf62 HYAL3 CCSER2 GPRIN2 CDH1 NDUFB5 ARHGAP19 NCALD CLCN3 PLXDC1 CLPTM1L UNC119 MLX ZBTB38 SYT4 PIP4K2A ACHE RPS29 RGS10 TMX4 TRIB3 YWHAQ TMEM250 CLCF1 SERP2 CEP68 DAB1 CDH18 GIMAP8 DHDDS COPRS TTC9B KHDRBS2 PNPLA8 RPL32 PLK3 PHF3 CD164 BLCAP FAM13B VASH2 SSTR2 FZD7 ARHGEF10 TAX1BP3 PDGFA NEUROG1 MACROD2 SNRPA PRL CSK COL1A1 ANTXR1 KCNJ2 RPL13 MMD METTL8 AK1 ADK NIT2 WIPF3 ZNF614 SLC25A5 HSP90AA1 WDR45B HADHA LRRC58 PM20D2 TNFAIP1 KIZ RNASE6 CLK3 KCNT2 IMPG2 PAIP1 KLF11 HIP1 DLGAP5 CLIC4 THAP7 MMP24 NRL SLC25A4 UHRF2 GTPBP1 NEURL1 TMEM18 ERI3 IDNK INPP5F WIPI1 NTN1 FAM114A2 TLE1 NIBAN2 PALLD OSTC RND1 CLIP4 CFAP300 GNG3 TBR1 MKRN1 RPL28 ACLY NANOS1 NPLOC4 MAPRE2 MOB1A MAPKAPK2 DNAJC30 UQCRC2 CPLX3 YWHAG EEF2K DAB2IP LASP1 DUSP2 USP2 EIF4B CACNA1G SEPTIN10 VAMP4 SLC22A4 MAP2K6 MORC3 DCUN1D3 SCOC ATP11C PSMB3 SP110 LNX2 GRIN3A HCN1 SLC36A1 FSD1L MTAP AIFM1 EVC2 SSBP2 LRRC4 NPM1 CHIC1 STAT5A BMAL1 ACVR1 FAM89A PIMREG GYPC IGFBP5 RAB26 RPL30 RPL14 NPR3 SGSH CD58 COG1 DCP1A ABTB2 SNRPD2 SLC26A11 PIGS BCL11A KCTD21 GABBR2 RPS18 USP35 LPP RPS25 DCN HEXIM1 MYCN TNNI3K RITA1 TBCC TIPARP ZNF441 TIMP2 LRP6 RND2 SLC29A1 TENT5A AMOTL2 HUNK NUDT14 STARD3 SUSD1 MMS19 GLI3 ZSCAN12 CSNK1G1 ETV6 FSAF1 ANGPTL2 SFRP4 MRPS22 IQSEC3 MPP2 SPIN1 CELF3 PSMC5 MICAL1 PPM1H NECTIN3 PABPC1L PRCC LHX2 JMY AFF1 ARHGAP11A MYOZ3 GXYLT1 TACO1 SSR2 EMC1 BICDL1 BACE1 LHFPL2 TULP1 TPP2 GPR107 CAMLG TIGAR TDRD9 RPL10L IGSF21 FBXL18 TAX1BP1 EVI5L NDFIP2 AP4M1 SURF1 ZSCAN2 KLHL14 RXRG GASK1B CACNG2 CPNE4 PBX1 TAF8 PTK2 HSD17B1 CTDSP2 CCNC GORASP1 PIGZ PTMS ULK3 NSMCE2 RPL22L1 RD3 CD302 RPS20 JAG2 ENTPD4 SUSD2 OFD1 RBM38 PNCK LRRC34 NOP53 MARCHF11 SLC46A1 ARHGAP28
